Source: Rummagene, which extracts columns of genes from supplementary tables. Genes are given as human symbols even where the study used another organism, and not in the table's order.

Genes (955): MIA, SGSM2, HSP90AA1, TP53TG3B, KIF17, FBXL4, RHOB, MEFV, FGF1, PNMA1, NUP210, FBXO27, TJP1, SPAG4, KIAA0040, RAB27A, DENND1A, NPC2, SYNGR1, PPDPF, FTH1, SGK1, FGFRL1, GANAB, CDK2AP2, SERF2, DHCR24, PLA2G6, TMX4, NEO1, GSDME, PDK2, ARL2, LGALS3, FGFR1, PPT2, FST, REM1, CDH7, SLC12A7, CHPF, L1TD1, GDPD1, ARHGAP18, LMF1, SLC5A3, LRATD2, FASN, CCDC57, THBD, SPTBN1, SLC24A4, PRR4, CABP4, OSBPL3, CREB3L2, RDH11, SLC24A5, SFRP1, PSAP, GSN, TGM2, MSMP, C1RL, PIGO, PLEKHM1, LRTOMT, APOC2, MEF2A, WSB1, PIGS, ZNF638, TYRO3, CD63, CCL5, SH3TC2, SPR, CCR10, G6PD, CP, MAGEA6, PCDHB11, H2AC19, WDR45, RAB3IP, FAM20C, YPEL5, CLU, CRTC1, KCNK15, SMOX, NRXN3, RBM33, CTDSP1, MAT2A, SPRED2, ADHFE1, EEIG1, APMAP, TRIML2, ATP6V0E2, KRT8, SEMA3C, C1QB, VPS25, PIGM, TP53TG3D, SDR39U1, EIF1, TMEM242, DYNLRB1, ZNF485, FCGRT, PLXNB2, PTPRR, IFT43, LLGL1, FBLIM1, GLUL, SRPX, SERPINI1, TGOLN2, LRPAP1, RAD51C, SLC35F5, SMIM3, BAIAP2, S100A16, LRRN4CL, PPM1K, PARVB, PAGE2B, RSPH3, TSPYL2, CCND3, GLTP, SLCO4A1, ZMAT1, CRELD1, DAG1, TRPV1, TNRC6C, ADRA1A, GIT2, EGFL8, DUSP23, HIPK3, FBXL20, CFL2, PARP16, SERPINE1, CYB5D2, N4BP2, DDX17, FAM120B, TRIM66, HIP1R, IKZF3, SNX3, TSC22D3, HFE, TEX2, SMPDL3A, TMEM134, TMEM106C, NPHP1, NT5C, RARA, LTBP3, LUC7L3, PIK3CD, YWHAQ, SPSB2, PCBP2, TCN1, C4B_2, SLC16A4, PPP1R9A, WEE1, PDK4, MICAL1, KCNN4, KCTD10, PHF8, MGAT5, SYVN1, CDC50A, RGP1, TIMP1, CYP4V2, CDK17, EZH1, SH3BP5, CXADR, EEA1, C4A, GABARAPL1, ALDH1B1, PRKAR1A, COL9A3, NUDT2, BBLN, G6PC3, APOC1, CSPG4, HSPB1, PTK6, BTG2, DOK5, ORMDL3, NQO1, SIX4, HLA-G, JUN, C4B, RECK, GLI3, CD58, PAEP, TSPAN4, FOXP1, LMBR1L, ATP6AP2, ARHGEF35, SGCB, ZNF664, ISCU, LONP2, DIAPH2, ZNF717, FRMD8, BBS2, CPSF7, CA8, APBB2, MNMIP1, SH3KBP1, TSPAN6, MAGEA1, JUP, HAPLN1, IGSF8, SPESP1, SLC6A6, AKAP5, GNPTG, RGS5, ITGA10, SAA1, CNDP2, LDOC1, AGA, BMERB1, CST3, TM4SF1, APBB1, ANXA1, CD164, CSAG1, CELSR1, UBL7, SLC17A9, MT2A, ZBTB20, ZNF331, AAMDC, ALDH3B1, SHISA9, ZNF841, KLRC2, ACSL1, SLC22A4, TMEM109, ST7, PRKAB2, SLCO1A2, LAMP2, H2AC18, NMRK1, MGAT1, GTF3C6, CDC25B, HSPA1A, CCNDBP1, ITGB3, HPS5, IFI35, CTAG2, KRT10, TMED10, ARHGDIA, TLN1, ERC1, ATCAY, SEC14L4, RPGR, SEMA4F, STRIP2, TPP1, NBR1, DSTN, PIGP, SLC1A4, C14orf132, ARF5, CTSA, MAF, IL6ST, ITGA7, PNPO, TIPARP, ATF7IP, AK3, EXOC7, DCAF11, GRN, CELF2, EIF3C, TBXA2R, FCGR2A, PHLDA3, GATD1, TTLL5, MYO1D, ARL17B, POLR2L, ATRAID, ARB2A, ITGA3, AP1G2, POLR3GL, ARHGAP31, TM7SF2, EIF5, PLEKHH1, ENPP4, LIF, GEMIN8, PROS1, POLD4, CCDC127, MIF4GD, TES, CHURC1-FNTB, TAPBPL, TTC39C, PCSK1, ROPN1, KLK6, TMSB10, CD59, SCARB2, JAK3, VAMP8, WDR19, INPP5F, SPP1, NEDD9, PCDHB16, FOXO3, BCR, CNPY2, PYGB, PACS2, STAT3, ELMO1, CDK10, MKNK2, SLC48A1, UTRN, MYH9, DEPP1, DAB2, USP54, RASIP1, SUMF2, TOLLIP, DGLUCY, S100B, PKM, CBLB, POLR2A, VASN, PLAAT3, TXNIP, CD47, PRSS21, BCL6, RNF157, SEC14L2, NCOR2, ADIPOR2, DOCK5, SPN, AGPAT1, SGMS1, APOBEC3G, USP53, CCL22, TMEM63B, STMN1, AKAP13, EPAS1, TMEM219, HLA-F, ZC3H7B, SNX24, PACSIN2, LANCL1, SNX9, TM9SF1, IFI27, SLC35E2B, EML3, LAMB2, MYEF2, TOB2, EPCIP, ZC3HAV1, HMGN3, DDX5, HINT2, SOD1, RNF130, ZCRB1, TNFSF4, SKP1, ABRACL, TMEM98, TUBG2, SERINC2, ERRFI1, FKBP5, COX7C, RAB1B, PRSS23, USP6NL, SOX8, PIGH, FNTB, CCPG1, DCXR, GPR155, BFSP1, CCND1, SLC41A1, CHKB, CYP4X1, MAGEA10, IFITM10, DAD1, GPX1, SUPT6H, SERINC1, COA3, ID2, KCNE4, NSMCE1, MRPL43, CD96, PDIA3, CCDC88A, KRTAP19-1, NEK9, KRT18, TSPAN13, CDS2, PIGF, RAB5B, GDF15, AKAP12, IFTAP, SLC67A1, TLCD2, PAGE5, EGR2, VWA5A, GAA, TBC1D10A, KTN1, ERG28, SERTAD2, HSD17B11, MARF1, PLEC, GJB1, FMOD, BCL2L13, AGRN, CCDC142, ACSM5, ECE1, SNORC, GBA1, SRSF5, FAM222B, LMBRD1, EMP2, ARF3, SNRPN, APPL2, ACAA2, CHN1, A2M, ABHD12, METTL27, CCDC47, ATP6V1D, SLC7A8, TMEM140, MED15, XG, TANC1, PPP4R2, EGR1, DAAM2, SETBP1, FSTL5, ERAP1, CDH2, YPEL3, CAV1, CACNA2D4, CSRP1, ITGB4, TTC8, AQP3, TATDN3, IFT81, MRPS6, ABCB5, TP53TG3, ALDOC, MAGEB10, VAMP1, MAGEA12, ATP6V0E1, DDR1, AKR1C3, POTEM, FKBP2, THTPA, GIT1, ST13, TENT5A, ZNF432, MFGE8, FUCA1, ATF6B, SULT1C2, SMARCC2, HEXB, SOCS5, AHNAK, IFI27L2, HSPA1B, GDI1, ACCS, ZNF280D, LIMS1, IGFBP7, TESC, NDRG1, RAPH1, JAM3, TEP1, ZFYVE26, AP2B1, GSTM1, MRPL33, CTHRC1, HTRA2, SYNGR2, PCTP, MYO1E, HEXIM1, KCNAB2, PHLDB2, DDIT3, DDIT4, SDC3, MAGEA3, SF3A1, S100A6, KIAA1217, CREG1, GGT7, AQP1, EDIL3, OCIAD2, RDH5, SLC7A4, DDB1, SERPINA1, HRNR, TMEM258, WWOX, GUCY1B1, MTLN, SMIM26, S100A13, APLP2, DMXL2, GTF2H5, ABHD4, MET, RPS26, NINJ2, PDIA6, ACSS3, APRT, BBS1, PLXNB3, PTGS2, TMEM230, ZNF32, RGPD5, LGMN, PIAS3, SCUBE2, UBC, C17orf75, MRPL53, EEF1A1, PER1, HID1, PTPRK, PDE10A, TMEM255A, PRKD3, TOB1, MCAM, CTSO, ACIN1, NICN1, PIK3IP1, ATP9A, BCKDHB, ASTN2, SEC11C, ATP1B1, EFNA5, MCFD2, CAV2, SPRY4, LOXL4, CDKN1A, CHI3L1, RNASEH2C, P4HA2, HHAT, SLC5A5, NF1, CLK4, CAMP, SIRAL2, SYTL2, DDX51, MAGEA4, PRAME, SERPINB1, FAM3C, CREB3, ARAP1, SERPINF1, WNK1, BAGE, PYGL, SP1, NKX3-1, FYB1, PCOLCE, RUNX1, AASDH, MSI2, CXXC5, SIGIRR, PHPT1, FKBP1A, PNISR, KBTBD3, PAGE2, TSPAN3, FADS3, DYNLL1, ITPR2, ANGEL1, PPL, UBTF, OSMR, NPC1, SPATA20, UBA1, ZNF670, SAT1, ZNHIT3, RAB6B, SRD5A3, PCDHGC3, WBP2, RTKN, CCDC107, ATP6V0A1, SPON2, CFI, ATP5F1E, DDAH2, MYO18A, ZBTB3, CRELD2, ERLIN2, RPP25L, PCDHB13, SMIM14, EHD3, EFHD1, TECPR2, CD151, SEMA7A, OR7A5, CYFIP2, PEX12, ATP1A1, SSBP2, CEMIP2, FOS, FCAR, PCDHGB4, ZNF232, STING1, SOD3, SHC1, ZBTB38, JKAMP, LNPEP, PTPN13, CNP, LYRM9, SNED1, RPS27L, NFE2L1, PLP2, KYNU, GOLM2, OST4, ANKH, PPIP5K1, BMPR1B, DEMA1, ABTB1, GHDC, MAGEB2, LYZ, GSDMD, ITPK1, PTGR2, SDC4, TIPE1, FAM229B, PLEKHB1, RAB17, ARL17A, ZYG11A, PRPSAP1, SESN1, SNX1, APOD, ENDOD1, SDF2, PDE4D, SCAMP4, MBD6, ZC3H12D, RAB13, CPVL, MAEL, NFKBIA, TMBIM4, OARD1, BHLHE41, RABL2B, KCNA7, POPDC3, SYNE2, USP11, SVIP, PPP1CA, SH3TC1, CES3, CSGALNACT1, NME3, PLCB1, NPL, APBB3, BIN1, C11orf71, DLGAP1, NT5C3B, CHRM3, CTTNBP2, OSBPL10, CALCOCO1, IER3, PLCXD1, SGSH, RRAGA, SLC23A2, CELSR2, NRSN2, NUMA1, ZKSCAN1, ZNF793, ULK4, ZFP36, MMP14, NGEF, CSAG3, TPD52L1, LMF2, SERPINE2, LAMA4, EFCAB13, CTSD, BLOC1S1, VAT1, TIAM1, ACSL3, AMD1, NT5DC1, ACTN1, SHROOM2, RGPD6, C21orf91, FAHD2A, PERP, CAT, EXOC4, CDH19, TVP23C, MYO7A, PEX39, HDDC2, RERE, WDR91, FBXO32, PTCHD4, MOK, PRR19, ITGB1BP1, MYLK3, QPCT, CCN2, NWD1, UBE3B, CASTOR1, UXS1, RBMS2, CSNK1D, SERPINA3, FMO5, TMT1B, ATL1, HPCAL1, ADD3, ATP6V0C, PLCB4, TRPM3, PAN2, CAPN3, ALMS1, SLC16A3, DUSP1, FYN, MPZ, B2M, SLC38A1, GNE, DUSP6, TNFRSF11B, ZNF80, ALG12, C1QTNF1, PRPS2, NAV2, IGF1R, C2, TRAPPC2, ARSG, OSTM1, NEDD8, EZR, SIRPA, SLC26A2, TP53TG3C, LRP10, DENND6B, SFT2D2, PCED1A, MLH3, GDPD5, ATN1, CTSB, KIF6, ASRGL1, ARHGEF17, OSBPL5, WIPI1, CDH1, MOCS2, TMEM41B, VGLL4, CASC3, WWP2, RHBDD2, LAMA1, CEACAM1, APOBEC3F, TYR, FKBP10, MPPED2, SLC9A7, RAB34, GLCE, HIF3A, ATP2B4, SNURF, TMBIM6, GET1, CLNS1A, SPG11, ERV3-1, RNF213, CLMN, ARSA, CITED2, APOE, FAM177A1, VAV3, TMEM80, ENTPD6, BOK, GTSF1, LAMA5, LY6E, RSF1, ARHGAP32, FUT8, SPINT1, CYB5R3, FAM168A, CDK18, DHRS7, TRPM4, ELK3, ABCA2
Column: table_s1_trajectoryderivation_elad055.xlsx-Cluster_DE_Genes_Summary-Cluster_1_T_Down

Genes (904): CLMN, SERINC1, CD164, KRT8, GSTZ1, SPCS1, AP2B1, TES, TMEM14B, GPR155, TOLLIP, KIAA1217, CYB5D2, FKBP10, ZNF485, KLF4, DNAJB6, PROS1, SF3A1, TCP1, FBXO32, ITGB3, SERPINI1, EMP1, A2M, PCDHGA2, TLN1, TMEM208, CCL5, KRT18, IGSF3, MYOF, NOXA1, SLC26A2, ZBTB8A, P2RX4, HSP90AB1, CPT1B, CTSA, TIAM1, ATP1A1, BCL2L13, PCDHGA4, TJP1, RGPD5, BLOC1S1, TCN1, IFI27, GNE, POU5F1, MATN2, HMGN2, IL6ST, DHCR24, BMP8B, TAPBPL, RTP4, ATP6V1E1, CD47, SLC67A1, TMEM106C, CYP4V2, LRTOMT, ARHGAP31, BCL2, GRIK2, GDPD1, CYP39A1, EPCIP, MRAS, TALDO1, FYB1, AEBP1, HLA-F, CHPF, ZMAT1, JKAMP, LMF1, GSTK1, ARHGEF17, APOD, ATRAID, AGRN, SLFN13, TEX2, SYNGR1, HFE, TRPM3, MCAM, CDKN1A, CNN2, DDAH2, NUP210, MAGEB2, TTC8, TP53TG3C, CA8, HEXIM1, FBXO15, CCPG1, SUMF2, FOXO3, H2BC5, DDX5, HSPA4L, OS9, PDIA3, CARD16, ATF3, CNDP2, HSP90AA1, SCGB1D2, EEA1, TMEM98, SLC22A4, GABARAPL1, DAD1, ATL1, PCDHB13, SCUBE2, CCDC152, SETBP1, SGMS1, WBP2, ARSL, MAML3, LMF2, SFT2D1, HEXA, YWHAQ, ATP6V0A1, SLC7A5, CREG1, PLAG1, QDPR, TMX4, SKP1, ZBTB38, DAAM2, SAT1, PPP1R9A, NXF1, VAT1, PRKAR1A, STAT3, COL4A5, CCL22, CAV2, NQO2, LRP1, UTY, LIMK2, ABCB9, TOB1, TSPAN31, SGCE, IRF9, C4B, CSNK1D, KCNH5, SLC48A1, NES, DAG1, B3GALT4, PRDX1, S100B, TP53TG3B, ATP6AP2, PLP2, AVPI1, AHCYL2, HSPA1B, NAALADL2, CAMK1G, CCDC107, ABCB5, ORMDL3, LDOC1, RNF43, INPP5F, FGF1, RASGRF1, SIX4, TSPYL2, LYRM9, NDRG1, RNF157, SNX9, C4A, PDE4DIP, ZNF608, MARCHF6, OSBPL5, ASPNAT, NMRK1, FOS, FKBP2, KATNIP, DDIT3, SLC3A2, APOE, ATP1B1, MRPS6, SF3B5, ELMO1, NPC2, C1QB, EGR3, ITPR2, TXNIP, IGF1R, MIF4GD, ZNF706, CIMAP1B, CITED2, SIRPA, FAP, SERPINE2, MDK, PRKG2, QPCT, GDI1, BOK, G6PC3, DIP2C, CPEB1, SNCA, TMEM242, KAT2B, LAMP2, SLC35E2B, ST7, LGALS3BP, MED15, GLUL, CTSB, PIGP, RSPH3, SEPTIN4, S100A16, XPNPEP3, RPS27L, APOBEC3G, FYN, SUMO2, CD82, ABCA2, ERBB2, DYNC1H1, CAV1, BIRC7, PKM, SPON2, EMP2, THBD, ZNF432, CALM2, EVA1A, SGCD, NFE2L1, MYH9, LAMA1, ITPR3, CDH2, BBS2, DUSP6, MPZ, CYP2J2, MYL12B, CRX, DDR1, EZH1, HEXB, PLAAT3, C17orf75, DGCR6L, PARP14, ARHGAP18, LCN2, BRD2, KCNJ10, H2AC6, SYNE2, POTEM, HDDC2, FBLIM1, PACSIN2, CTSD, TSPAN3, PCMT1, MYO1E, ATP9A, TRPM2, GCHFR, ASRGL1, MAEL, APOL1, RAB5B, PRKAB2, TMEM258, SLC39A14, EFCAB13, ABHD12, CDS2, ERAP1, PKD1L2, CLU, CD52, MTLN, SPP1, ARF5, FGGY, STARD3, ZMYND8, NF1, TADA3, FLNA, SOX13, LYZ, PTPN13, SDC3, SERPINE1, CHD4, EIF5, CSRP1, MYEF2, PNISR, SMIM14, CDH7, JUN, PMM1, ATP6V0E2, LY96, CHST11, EPHX2, TP53TG3D, SRSF5, PAGE5, NT5DC3, GOSR1, FASN, PLEC, RRP7A, ZFP36, S100A6, ALPK1, CMC2, SLC1A1, NPC1, IFI35, GSTM1, GSN, TOB2, CASTOR1, AKAP13, EGR2, HLA-E, ZNF717, PDE4C, ERAP2, SLC16A3, TNFRSF12A, CD59, CLK1, CHN1, IKZF3, GSTT2, COL9A3, APBB2, UBC, NT5DC1, NAGA, CLSTN1, G6PD, OCIAD2, CYTH3, GINM1, UNK, RNF146, ADPRHL1, CD109, PRR4, SESN1, RGS2, RAB40B, TUBB4B, CPSF7, SERTAD2, PSMB9, WWOX, USP11, GRN, H2BC21, TNFAIP8L2-SCNM1, TMED10, CREB3, GANAB, PSAP, ZC3H6, RAB17, IRF4, BMPR1B, LMBRD1, CD44, FAM43A, NEDD8, SDF2, DAAM1, RGPD6, ZNF670, RNPC3, TIMP3, PPL, ZNF850, JAM3, SQSTM1, CD33, NDUFC1, SUMF1, TMBIM4, CDC50A, SPAG9, CSPG4, VWA5A, STX7, FAM229B, WEE1, SUPT6H, SLC44A3, PLXNB2, PPIP5K1, PLCB1, EXOC7, UBQLN1, ATF6B, FAT1, KYNU, CPVL, SERF2, ALCAM, TLR1, PTPRK, TIMP1, CLIP1, P4HA2, DDX3Y, GOLM2, DENND1A, POLR2F, ACTN4, FKBP1A, PCDHGC3, SULT1C2, MFAP2, SHISA9, CHRM3, TMSB10, PLEKHB1, PIGF, LRBA, B3GAT3, PSMB3, CTHRC1, CERCAM, DLGAP1, CEMIP2, GIT1, APOBEC3F, FCGR2A, ENTPD6, ZNF841, SNX3, STAT2, HMGA2, CYFIP2, SPTAN1, NFE2L3, APRT, EPDR1, TP53TG3, AVIL, SLC17A9, TMEM255A, SCARB2, CTSO, CD58, IFITM10, NKX3-1, MBP, TYR, TMBIM6, RPS4Y1, CYSTM1, KIF6, MT1E, MCL1, UCN2, ITGB8, YPEL4, ARHGAP15, SAMHD1, DMXL2, ERBB3, TBC1D10A, CSGALNACT1, FIBCD1, ZNF207, EIF1, HPS5, GPR107, FGFR1, ASAH1, RUNX1, BCAP31, ANXA1, ARSA, OR7A5, CHI3L1, NEDD9, TSC22D3, AHNAK2, IGSF8, MAGED2, JUNB, NME3, PAQR8, PIGS, PPT2, GATD1, PREP, SDC4, MFGE8, SHROOM2, GPNMB, TAPBP, EHD3, COA3, SLC2A3, NLRP12, NEU1, MYO18A, RERE, CD46, CFLAR, CPQ, ACSM5, BTN3A2, MMP14, BCL6, TM4SF1, AGA, VASN, GAA, DDB1, MYO1D, PLEKHA4, PLA2G6, HSPA1A, HLA-G, BBLN, BAIAP2, H3-3B, ARF3, RNF213, PAX8, ACCS, USP9Y, NDUFB2, DYNLRB1, TMEM109, KCNN4, CTTNBP2, MAF, EIF3C, CCND3, ABTB1, B2M, CD74, EGR1, STMN1, SNRPN, SNURF, SATB1, SLC16A4, PRPS2, NR4A1, CBX7, ID2, TMEM140, CES3, OSBPL3, SIRAL2, SYNE1, MAFF, ITGA7, ACSL3, MICALL2, GSTT1, NOTCH2, OSTM1, SPINT1, XAGE3, PPP4R2, SLC38A2, PTPRM, ABHD4, RPS26, SLC24A5, ETV5, HLA-C, VGLL4, C4B_2, LTBP3, BTG2, MIF, NFKBIA, ACTN1, CAPN3, COL16A1, DGLUCY, LONP2, SDR39U1, NRXN3, LRPAP1, SERPINA1, DGCR6, TGOLN2, KIAA1755, VAMP8, LOXL4, NAV2, SLC2A13, YPEL3, TMEM14C, ZNHIT3, NBR1, DYNLL1, NHSL1, LGMN, ZNF331, SGCB, PCDHGB5, ZDHHC2, PDK2, ATG13, SLC5A3, ZNF32, MLIP, UBE3B, SVIP, FOXD3, CST2, KTN1, ADM, EFHD1, MEF2A, ATCAY, STRIP2, FADS3, PSMB1, ZBTB20, SCCPDH, LIF, MSI2, AFAP1L2, ACSL1, EN2, IFT43, PDLIM5, RTKN, ST13, CAT, ENPP4, COX7A2, DDX51, CST3, TMEM230, MFSD6, ATP2B4, H2AC19, FBXL4, RAB27A, TRIML2, IRF1, MIA, MEIS2, BCL2L11, APOC2, ZCRB1, CSAG1, ATP6V0E1, FNTB, PERP, PTGR2, ZKSCAN1, MGAT5, SHC1, MEFV, LRP10, USP54, RDH5, CREB5, ZNF793, NUP50, SYNGR2, CELSR2, DDX17, HOMER2, ATP6V0C, LAPTM4A, CTNNA1, SORT1, SEC11C, VPS25, BAGE, CREB3L2, EEIG1, PRSS23, GOLGB1, BHLHE41, PAN2, NICOL1, EZR, BLTP1, ZNF595, ZNF718, STOM, AOPEP, MAGEA3, FUCA2, CRELD1, USP53, KRT10, OGFOD3, MKNK2, DCAKD, TENT5A, GLTP, CDH1, TMT1B, SCN9A, GBA1, ADARB2, SERPINA3, SMPDL3A, CDH19, FAM3C, GNPTG, PRAME, TIPE1, PTCH1, GDF15, PCDHGB4, NMNAT1, DDIT4, SGK1, FTH1, ARC, CXADR, CD151, LGSN, BIN3, WSB1, CNP, FRMD8, ATP6V1G1, CNPY2, GLCE, ULK4, MAP3K14, ITGA3, ADIPOR2, TNFSF4, FAXC, HSPB1, SLC7A8, ARL6IP5, FKBP5, ATP6V0B, DAB2, CD63, OARD1, CSAG3, CFI, GTSF1, TMEM219, MME, KDM5D, SOD1, FOSB, PEX12, PNPLA2, RNH1, ARGFX, RAB34, GTF2H5, MOK, GJB1, MAN1B1, IER3, BCR, ELK3, NEO1, MT2A, MVP, RHBDD2, KIF13B, EBF1, NEK9, XKR3, ARL2, TGFBR2, HMGN3, ERC1, S100A1, FBXL20, CYB5R3, AHNAK, ENDOD1, MNMIP1, LAMB2, PTPRR, EPG5, PLEKHM1, BFSP1, HLA-A, CPED1, SYPL1, LY6E, APLP2, ST6GALNAC2, ENPP1, ISCU, ERG28, ITPK1, CCDC142, IFI27L2, IGFBP7, H2AC18, CCDC47, CPEB2, KCNA7, ASTN2, PHPT1, S100A13, DTYMK, NINJ2, CASC3, SQOR, HLA-B, SEMA7A, CCDC57, SLC6A6, CITED1, LRRC8C, PIK3IP1, DNAJA4, TPP1, UTRN, USP6NL, SRRM2, ALDH1A1, DPYSL2, PMEL, VPS13A, DOCK10, IER2, AKAP9, APOC1, ROPN1, BTG1, REEP5, ACSS3, NELL1, CELF2, CHURC1-FNTB, MRPS25, FGFRL1, PAEP, DHRS7, ARL17B, CGRRF1, SHC4, KCTD10, TIMP2, LGALS3, TSPAN7, COL12A1, CCR10, TPD52L1, PYGB, IMMP2L, NSG1, PER1, GGNBP2, CTAG2, ZFAND5, FMO5, DUSP23, CBLB, KCNK15, C2, SH3BP4, LGALS1
Column: table_s1_trajectoryderivation_elad055.xlsx-Cluster_DE_Genes_Summary-Cluster_3_AP1_Up

Paper: PMC11979751 (part 3 of 5)
